Paper: PMC9428290
Gene lists read by software from the paper's tables and supplementary files (Rummagene). Names were converted to human gene symbols, whatever the organism studied; row order is not kept.

Column: Table2.XLSX-Sheet1-ID
Caption: Click here for additional data file
Genes (744): ABCA6 ABCA8 ACACB ACP3 ACSL5 ACTA2 ACTG2 ADAM28 ADAMTS3 ADAMTS8 ADAMTS9 ADGRF5 ADH1B ADRA2C AEBP1 AGR2 AGTR1 AHR AIF1 AKAP12 AKR1C2 ALDH1A2 ALDH3B2 ANGPT1 ANKRD36 ANOS1 ANXA4 ANXA6 AOC3 AOX1 AP1M2 APOA1 APOBEC3B APOL3 AQP1 ARG2 ARHGAP6 ARHGAP8 ARHGEF6 ARSD ARSJ ASF1B ASPM ASPN ASRGL1 ATP2C2 AURKB BCL2A1 BGN BICC1 BNC2 BSPRY BST2 BTBD3 BUB1 BUB1B C1QA C1QB C1R C1S C3 C3AR1 C4BPA C5AR1 C7 CA12 CA3 CACNA1D CALB2 CALD1 CASQ2 CAV1 CAV2 CAVIN1 CAVIN2 CBLN1 CBX7 CCDC102B CCDC69 CCL14 CCL18 CCL19 CCL2 CCL21 CCL8 CCN4 CCN5 CCNA2 CCNB1 CCNB2 CD14 CD163 CD24 CD302 CD36 CD40 CD74 CDC20 CDC50B CDC6 CDCP1 CDH1 CDH3 CDH5 CDKN3 CDS1 CEACAM1 CELSR2 CENPA CENPE CENPF CENPM CEP55 CEP70 CFB CFD CFH CH25H CHI3L1 CHIT1 CHL1 CHRDL1 CHRM3 CKS2 CLDN10 CLDN11 CLDN3 CLDN4 CLDN5 CLDN7 CLEC10A CLIC2 CLIP3 CLSTN2 CLU CNKSR1 CNN1 COBL COL10A1 COL11A1 COL16A1 COL7A1 COL8A1 COL8A2 COL9A3 COLEC11 COLEC12 COXFA4L2 CP CPA3 CPE CPM CPVL CPZ CREG1 CRIM1 CRISP2 CRISP3 CSF1R CSRP1 CST1 CSTA CTNNA2 CTSF CTSG CTSS CTSW CXADR CXCL12 CXCL2 CXCL6 CYBRD1 CYP26A1 CYP27A1 CYP2J2 CYP39A1 CYTL1 DCN DDR2 DEFB1 DES DHRS2 DIO2 DIRAS3 DKK1 DKK3 DLK1 DLX5 DNAI7 DNAJB4 DNAJC10 DNAJC15 DOCK2 DPEP2 DPP6 DPYSL3 DSP DTL DUSP4 DYNC1I1 E2F8 ECM1 ECM2 ECT2 EDN3 EFEMP1 EGFL7 EHF ELAPOR1 ELF3 ELMO1 ELMO3 ELP3 EMCN EMID1 EMILIN1 EMX2 EN2 ENO2 EPAS1 EPHA4 ERBB3 ESR1 EVI2A EVI2B EXO1 EXPH5 EYA2 EZH2 F8 FABP4 FAM107A FCER1A FCGR2A FCGR2B FCHSD2 FCN1 FGF7 FGL2 FHL1 FHL2 FHL5 FILIP1L FLNC FLRT3 FMO1 FMO2 FMOD FN1 FOLR2 FOS FOXA2 FOXC1 FOXJ1 FOXL2 FOXM1 FRZB FSBP FXYD1 FXYD3 FXYD6 FZD10 FZD4 FZD5 FZD7 GABRP GALNT4 GAS1 GATA6 GCNT1 GCNT2 GCNT3 GEM GHR GIMAP4 GIMAP6 GINS3 GJB1 GLT8D2 GMFG GMNN GNAL GNLY GPC3 GPM6A GPNMB GRAMD1C GREM2 GRHL2 GZMA GZMB H2BC9 HCK HCLS1 HEG1 HERC5 HEY2 HGD HIP1R HLA-DOB HLA-DPA1 HLA-DPB1 HLA-DQA1 HLA-DQB1 HLA-DRA HLA-DRB1 HLA-DRB4 HMGB3 HMGCR HMMR HMOX1 HOMER2 HOOK1 HOXA10 HOXA11 HOXB3 HOXB5 HOXB6 HOXB7 HOXB8 HOXC4 HOXC6 HOXD10 HP HPN HS3ST3A1 HSD11B1 HSD11B2 HSD17B2 HSD17B6 HSPA6 HSPB2 HSPB6 HSPB7 HSPB8 HTRA1 ID1 IFI30 IFI44L IFIT1 IGF1 IGFBP5 IGFBP6 IGSF6 IHH IL10RA IL17RB IL20RA IL2RB IL4R IL6 IL7R INAVA IRAK3 IRF6 ITGA7 ITGAM ITGB2 ITGB8 ITGBL1 ITM2A ITPR1 JAM2 JCAD JCHAIN JPT1 KCNE4 KCNMB1 KCTD12 KCTD14 KIF11 KIF14 KIF15 KIF18A KIF20A KIF2C KIF4A KLF2 KLF5 KLHDC8A KLRC1 KLRC3 KMO KRT19 KRT23 KRT8 LAMC2 LAMC3 LAPTM5 LBH LGALS2 LHFPL6 LILRB2 LIMS1 LIMS2 LLGL2 LMNB1 LMNB2 LMOD1 LOXL1 LPL LRRC1 LRRC17 LRRC2 LRRC31 LRRC32 LRRC8E LST1 LTBP2 LTC4S LXN LY96 LYZ MAD2L1 MAFB MAN1C1 MAP2K6 MAP3K1 MAP3K8 MAP7 MAPK13 MARCO MCAM MCCC2 MCM10 MCM2 MCTP1 MEF2C MEIS2 MELK MEOX2 MET MFAP4 MFAP5 MGP MICAL2 MKI67 MLPH MME MMP11 MMP23B MMP26 MMP28 MMRN2 MN1 MNDA MPDZ MPPED2 MRAS MRC1 MREG MS4A4A MS4A6A MSC MSX1 MSX2 MUC1 MUC16 MXRA5 MYH11 MYL9 MYLK MYO1F MYO5C MYO6 NAP1L2 NBL1 NCAPG NCF1 NCF2 NCF4 NEK2 NEK7 NFASC NFIB NIBAN1 NID2 NKG7 NLRP2 NPL NPY1R NR3C1 NR3C2 NRN1 NTRK2 NUAK1 NUSAP1 OCLN OGN OIP5 OLFML1 OMD OPTN ORM1 OSR2 OVOL2 P2RY14 PAEP PALM2AKAP2 PAPSS1 PAPSS2 PAX2 PAX8 PBK PBX3 PCLAF PCOLCE2 PDE1A PDE2A PDGFD PDGFRL PDLIM3 PDLIM5 PDZK1 PDZRN4 PEG10 PEMT PENK PERP PGBD5 PGCKA1 PGM5 PGR PIERCE1 PIGR PIP5K1B PLA2G2A PLN PLOD2 PLP1 PLPP2 PLS1 PLSCR4 PLTP PLXDC2 PMAIP1 PNOC PON3 POU5F1 PPARG PPFIBP1 PPM1H PPP1R12B PPP1R16B PPP1R3C PRAME PRC1 PRELP PRKAR2B PRKCQ PRKCZ PRKX PROM1 PROS1 PRRG4 PRSS12 PRSS16 PRSS8 PSAT1 PTCH1 PTGER4 PTGFR PTGIS PTGS2 PTPN3 PTPRZ1 PTTG1 PTX3 QPCT RAB25 RAD51AP1 RAD54B RAMP1 RANBP17 RARRES1 RARRES2 RASGRP3 RBBP8 RBMS3 REEP1 REV3L RGS2 RGS5 RHEX RIPK4 RMI1 RNASE1 RNASE4 RNASE6 ROBO3 RORB RPS6KA5 RRM2 S100A10 S100A14 S100A4 S100A8 S100A9 S100P SAA1 SALL1 SCG2 SCGB1D2 SCGB2A1 SCGB2A2 SCN3A SCN7A SCRG1 SDHAF3 SELE SELP SEMA3C SEMA5A SERPINA1 SERPINA3 SERPINA5 SERPINE2 SERPINF1 SERPING1 SERPINI1 SFN SGCE SH3BP5 SH3YL1 SHANK2 SHCBP1 SLC15A2 SLC15A3 SLC16A4 SLC16A6 SLC1A1 SLC1A3 SLC22A5 SLC26A2 SLC2A8 SLC34A2 SLC39A6 SLC3A1 SLC44A4 SLIT2 SLIT3 SLPI SOD3 SORBS1 SORD SOX17 SPA17 SPARCL1 SPC25 SPI1 SPINT1 SPINT2 SPRR2B SRGN SRPX ST14 ST6GALNAC2 STAB1 STAR STEAP1 STEAP4 STIL STON1 STRA6 STX18 STXBP6 SULF1 SUSD5 SVIL SYNPO TAGLN TCEAL2 TCF21 TCN1 TENT5A TFAP2C TFCP2L1 TFPI2 TGFBR2 TGFBR3 THBD THBS1 THBS2 THBS4 TIMP1 TIMP2 TIMP4 TJP3 TLE1 TMC5 TMEM100 TMEM176A TMEM47 TMPRSS4 TNFSF12 TNFSF14 TNNC1 TOM1L1 TOP2A TPD52 TPD52L1 TPM1 TPM2 TPSB2 TPX2 TRH TRIP13 TRPC1 TRPM4 TRPV2 TSPAN1 TSPAN13 TSPAN2 TSPAN4 TSPAN7 TST TTK TYMS TYROBP UBE2C UCHL1 UCP2 UGT2B28 UGT8 UPK1B VCAM1 VCAN VGLL3 VNN1 VSIG4 VTCN1 VWF WDR77 WFDC2 WNT2 WNT2B WWC1 XCL1 ZEB2 ZFPM2 ZNF165 ZNF516 ZWILCH ZWINT

Column: Table1.XLSX-Sheet1-PLA2G2A
Caption: Click here for additional data file
Genes (171): ABLIM3 ACSM3 ADGRF5 ADGRL3 ADH1A AGTR1 AKR1C2 ALCAM ALDH6A1 ANK3 AQP1 ARSD ASPSCR1 ATF3 ATP2A3 BCHE BGN BIK BMP2 C6 CA3 CAMK1G CAVIN1 CCDC102B CCL14 CD22 CD34 CD93 CDH5 CH25H CLDN11 CMA1 COL10A1 COL21A1 COL6A2 COL6A3 COL8A1 COL8A2 COL9A3 COLEC11 COLEC12 COXFA4L2 CRABP2 CREB5 CRIPTO CRLF1 CTH CTSG CYTL1 DCPH1 DDR2 DDX17 DHRS9 DHTKD1 DNAI1 DOK5 DPT DUSP14 EDN2 EGFL7 ELMO1 EMCN ENO2 EPYC F2RL2 FABP4 FAP FBLN1 FBLN5 FGF9 FGFBP1 FGL2 FMO2 FZD4 FZD5 GAN GCNT2 GMNN GNG4 GPM6B HAPLN1 HBEGF HEG1 HOXB8 ICAM2 IFT56 IGFBP6 IL4R ISL1 ITGA7 ITGA8 KIR2DL5A LENEP LEP LPL LRRC32 LTC4S LXN MAK MATCAP2 MATN3 MEOX1 MEOX2 MMRN2 MPZ MSC MTTP MYLIP MYOM1 NLGN1 NPR1 NPR3 NR4A3 NR5A1 NRN1 NRP1 NTRK2 NUDT11 PALM2AKAP2 PARD6B PCDH12 PCOLCE2 PDE1A PDZD8 PFKFB3 PKD2L1 PLEKHA1 PLEKHA4 PLOD2 PLP1 PLPP1 PLVAP PNOC PODXL PPP1R16B PPP4R2 PROX1 PSD3 RAMP2 RAPGEF3 RBP1 RELN RNF43 SCG2 SCN3A SCUBE2 SELP SH3YL1 SHOX2 SLC16A10 SLC4A4 SLC6A1 SLIT2 SLIT3 SPAG4 SYNE2 SYTL2 TENT5C TIE1 TM7SF2 TMPRSS2 TNNC2 TPSB2 TRIM2 TSPAN7 VAV2 VWF ZFHX4 ZNF257 ZNF516 ZNF711
